Gene lists read by software from the paper's tables and supplementary files (Rummagene). Names were converted to human gene symbols, whatever the organism studied; row order is not kept.

Genes (875): ADM, OGN, ISM1, DCBLD2, SORBS1, KCTD5, SHISA5, CD93, ENAH, ENPP5, PLA2G2A, PPP1R14D, IL10RB, BCAT1, SMOC1, TNFRSF9, PLIN1, CCL25, LETM1, CCL27, SERPINB8, PREB, IGFBP3, F3, LONP1, CLMP, ITIH3, FRZB, PPP3R1, REG1B, ADAM9, LBR, LY9, ADGRE5, IFNL1, WFDC12, SOD2, PCDH17, SEMA3F, PTPRF, LILRA6, NT5C1A, CLEC10A, CEACAM5, VIT, TREML2, ROBO4, NOS1, HRC, TSHB, NECTIN4, CPXM2, IGSF3, ANGPT2, PTH1R, CD40, SORCS2, IGFBP7, SLAMF7, CPVL, PHOSPHO1, CCL11, CD5, NECTIN2, RARRES2, PTPRN2, PDGFC, CCL3, EDN1, BCL2, BCL2L11, MZB1, SCN4B, NPHS1, PGA4, TNFRSF1B, APOA4, VMO1, MARCO, CHGB, CA5A, LAMA4, B4GALT1, AMBP, REG4, SUSD4, RLN2, SBSN, ASGR1, CANT1, PAEP, CDH3, OCLN, SPINK2, IL5RA, SPARCL1, CHCHD6, GAS6, TOMM20, KLK6, SFRP4, CD70, FSTL3, GCHFR, C1RL, KAZALD1, RBP7, ITGAV, CDSN, IL10, FABP1, TFRC, BPIFB2, PLXNB2, PODXL2, DRAXIN, PAG1, POLR2F, IL1RN, EDIL3, APOM, CXCL9, ADAM8, LTBR, ACVRL1, TNFRSF11B, NT5E, HNMT, SIGLEC10, FAM3C, LILRB2, AREG, XCL1, SLAMF6, LRRC25, CD99, VWC2, CDNF, NRP2, CD300A, SLAMF1, NID2, ACTA2, FNDC1, EFNA4, C1QBP, FCRLB, CA12, JAM2, REN, IL4R, FOLR1, INSR, HAVCR1, BTN2A1, CALCB, KLRD1, CD300LF, JUN, SWAP70, RGMB, RTN4R, IGFBP4, CLSTN2, VSIG2, MDK, VEGFB, PRSS22, GPC1, BCAM, ACTN4, MMP10, LAG3, SLITRK6, EPHB4, KRT19, SERPINA4, SELE, TXNDC15, FOLR2, RSPO3, IL17C, IL16, SCRG1, CKB, FASLG, GLA, SERPINF1, GUCA2A, MIA, DPP4, CCL17, GPKOW, CD27, CA6, DSG2, PSAP, DCN, AHNAK, NOMO1, TAFA5, SFTPA1, BAIAP2, NPPC, CD80, THBS2, POF1B, STC2, LMNB2, CALCA, SUSD5, HYAL1, ADAM23, LILRB1, LPCAT2, GOLM2, ENTR1, HYOU1, IFNGR1, SEPTIN8, CSF2RA, TGFB1, CD14, HEPH, RBFOX3, LY96, CXCL12, CHRDL1, ST6GAL1, LILRA5, TFPI2, INSL5, TCN2, SIAE, CTSZ, GRN, MMP7, SIGLEC7, LUZP2, RGMA, IL33, THY1, IGF1R, VNN2, PON3, OMG, WFIKKN1, ZBTB17, PDGFRA, LTBP2, ICAM1, CD99L2, ROBO2, KIR2DL3, CCDC80, BAMBI, MAD1L1, LIFR, DPT, ACAA1, EFCAB14, EPHA2, ALCAM, CALB2, TNFRSF13B, CD38, DPY30, BAX, NUCB2, TNFRSF8, CSTB, FAS, NPC2, KLRK1, TGFBR2, CD302, RNASE1, CDH4, TNFRSF19, HEG1, MMP3, WFDC2, XG, AXL, CEACAM6, TPK1, CCN3, PLB1, CCL18, MOG, ADAM22, HPSE, GBP2, LTBP3, ECI2, CCN4, GPRC5C, NCR3LG1, EPHB6, HSPA2, OSMR, DOCK9, C9, MILR1, CFB, DDAH1, HSPG2, FGL1, TIMP3, APOC1, SPINT1, SCARA5, BMPER, BST2, COL6A3, EFHD1, TMSB10, MSLN, RNASE6, ANGPTL7, CXCL13, TREM2, SIGLEC8, PSPN, TINAGL1, TNFRSF14, CD79B, B3GNT7, LACRT, SIRPB1, IFI30, ACE2, SCG2, CFC1, CD55, WNT9A, FGFR2, HS6ST2, VEGFA, GPNMB, CD164, CNTN1, CDH6, NOTCH1, PDGFA, CXCL11, CD46, GDNF, ADAM12, LIF, COL18A1, CA9, IL22, SUSD2, CST7, IL18BP, VCAM1, CR1, IL2RB, HPGDS, COL4A1, THBD, CD36, ADAMTS15, TNFSF13, PRTN3, COL9A1, KLK4, BAG3, ECHS1, ENPP7, ADGRF5, OSCAR, CD274, CBX2, HIP1R, CDH2, GUCY2C, PTGDS, HSDL2, CXCL6, TGFA, CD59, NRP1, PKD2, SEMA4C, NEFL, SCGB3A1, TXNDC5, KLK10, CD200, FGR, HGF, HAVCR2, PZP, IMMT, PTX3, CSF3R, VSTM2B, EDA2R, CX3CL1, FCGR2A, CD28, NDUFS6, SEZ6L2, DLL1, GSR, GM2A, LGALS3BP, ELN, CST6, RTBDN, VEGFD, TPSAB1, TPSD1, VCAN, ATRAID, AIF1L, LBP, ABCA2, CD83, ASGR2, GFRA2, FCAR, ART3, CKAP4, SPTLC1, PRAP1, CALB1, TTR, LGMN, SETMAR, FURIN, CTSL, FCER2, NELL1, CYTL1, UBE2L6, VWF, C1QA, SPINK5, TIMP4, IFNLR1, CLEC4D, PRSS27, SFRP1, TYRP1, EGFL7, NOTCH3, LTA4H, FABP2, CR2, MMP8, BMP6, CTSS, IL15RA, ICAM5, ADAMTS13, RIDA, SERPINE1, FLRT2, LMNB1, RETN, LGALS3, WASL, PIK3IP1, KLK11, SOST, FABP3, LAMB1, TG, SNAP25, ANXA10, ARHGEF5, CCL23, SEZ6L, AKR1B10, GHRL, NEB, PRG2, TNF, LCN2, CFI, EGFR, CRTAM, KIAA0319, GGT5, ITGA2, IGFBP6, CST3, CD163, BTD, ICAM3, CCL21, CRIM1, CBLIF, CFD, ENPP6, MMP12, PSAPL1, DTNB, TNFSF13B, SERPINA1, SMOC2, EFNA1, SLC39A5, IL12RB1, LY6D, FGF5, CGREF1, JAM3, ANG, IL1R1, UMOD, LCN15, ADGRE1, SPP1, ADGRB3, RBP2, SCPEP1, CA4, SULT2A1, TFF1, PDIA3, TCTN3, MSMB, TNFRSF1A, ANGPTL3, NEO1, CLEC1A, TNFRSF21, TNFRSF4, MFGE8, OLR1, PRSS8, CLEC6A, PGLYRP1, CTSC, CCL15, GALNT10, ORM1, SPOCK1, IGSF8, ITGA5, CD207, MMP9, FAM20A, CXADR, SPINK6, SIRPA, S100A4, PALM, ULBP2, NMI, CD72, CD5L, NTRK3, POMC, SPON2, COCH, MB, EPS8L2, LMOD1, VWA1, CFH, PRND, CCL8, PDCD1, HJV, CD300E, CD160, IDI2, GRPEL1, VAMP5, LAYN, CXCL16, NID1, GDF15, DCTPP1, ROBO1, LRP11, CSF1R, ERBB4, ALPP, CHRDL2, SPINK4, SIGLEC5, LGALS1, NHLRC3, ADAMTS4, MANSC1, CXCL14, CTSB, MFAP4, CYB5R2, RRM2, CD48, IL15, ERBB3, PPL, MLN, B2M, IGF2R, DTX3, PDZK1, YAP1, IL6ST, LGALS4, TRIM21, RNASE4, PAM, KRT18, CRELD2, IL32, CLEC4G, S100P, PTP4A3, MED21, RSPO1, ANGPTL1, CXCL10, GALNT2, ICAM2, CILP, NPPB, MERTK, ITGA11, IL12B, IL18, TNFRSF10A, PROC, SLITRK2, SELENOP, IL33R, PENK, SCARB2, IL2RA, SCARF1, GAST, OSM, PRRT3, BRK1, FCAMR, SNRPB2, FABP5, COL24A1, CHI3L1, PALM2AKAP2, IL6, CCL20, TPP1, PTPRR, CCN5, CRELD1, DNM3, ANGPTL2, QSOX1, LAIR2, RBP5, KRT5, AGER, CLEC7A, CCL16, DBI, TNFRSF12A, CCL14, GFRA1, MAPK9, MRC1, FDX1, LILRA2, CCL22, ROR1, SCRIB, PIGR, RNASE3, ADA2, CLSTN3, LAMP3, MAMDC2, TGOLN2, CHGA, MATN2, COL5A1, AHNAK2, ENPP2, STC1, FAM3B, CRIP2, RNASET2, SPON1, SPINK1, KLK14, PTPRS, PAPPA, RNF149, FGA, CNTN5, FGFBP3, CD300LG, PRELP, S100A13, COLEC12, TNFRSF17, SOX9, SMPD1, TNFRSF10B, IGFBP2, CTHRC1, CD7, SEMA7A, RNASE10, CLGN, NCS1, GZMB, IL18R1, TNFRSF6B, CST5, SERPINA3, ENTPD6, SELP, CLEC14A, CTSO, AGRN, TNFSF8, GFAP, CRHBP, NBL1, ESAM, PI3, FBLN2, CPM, MATN3, CLC, SPINT2, PLAUR, CDH1, SNCG, SDC1, REG3A, TNFSF14, MUC13, SIGLEC6, FAP, ANGPTL4, CHCHD10, IL19, LRRN1, DSC2, CXCL17, C7, ALDH3A1, KLK13, ZNRD2, PKD1, MFAP5, PILRA, DDR1, OXCT1, APOA2, LGALS9, SCARF2, PTK7, PRG3, CRISP2, SYT1, LRIG1, GPR37, KLK8, IGFBP1, SLURP1, ADGRD1, EPHA1, TNFRSF11A, CELSR2, TIMP1, FABP4, ADAMTS16, FCRL2, FCRL5, CSPG4, FSTL1, HSPB6, MEP1B, CD4, CSF1, NFASC, CD276, LYVE1, NOS3, SIGLEC1, IL17D, SCGN, LEP, LILRB4, PTN, CTSV, CCL7, QPCT, NPL, ADAMTSL2, CD74, EPO, CEACAM8, ADAMTS8, REG1A, PHLDB1, KLF4, GIPC2, RELT, ITGBL1, FGF23, LILRB5, CTSD, PDCD1LG2, EGLN1, APBB1IP, MSR1, DNER, COL15A1, KLRB1, CD300C, ABO, SFTPA2, KRT8, ACP5, ANXA5, CCL5, EPHA4, SLAMF8, ADGRG1, NPDC1, CLEC5A, PILRB, DKK4, BSG, COL9A2, MPO, VSIG4, PGF, CRLF1, CDCP1, PLIN3, TIMD4, LRG1, PSG1, TFF3, CAPG, FCRL6, DKK3, GCNT1, TNC, SRPX, FGF21, GKN1, AGR2, BTN3A2, LAIR1, IGFBPL1, SEL1L, HMOX2, PON1, TFF2, MYL11, PLA2G15, VASN, TNFRSF10C, PVR, EFEMP1, USP28, CD8A, INHBB, TGFBR3, NCR1, RGS8
Column: 12933_2025_3049_MOESM2_ESM.xlsx-ST9-Supplementary_Table_S9_Permutation_analysis_assessing_robustness_of_disease-associated_proteins

Genes (221): CD99, SPINK5, HIP1R, RAB44, IL6ST, TFF1, NPDC1, CLEC14A, EPHA1, CA14, ADAMTS15, PTPRN2, TNFRSF1A, CCL15, CCDC134, SPINT2, IFNGR1, TNFRSF10B, NUCB2, LAYN, COL6A3, TNFRSF14, TNFRSF9, TNFRSF13B, CLMP, ZHX2, ESAM, RBP2, CDSN, SPON1, POLR2F, PRSS8, CD46, LTBP3, ADAM8, MANSC1, VWC2, DKK4, HAVCR1, TNFRSF10A, SERPINB8, CTSZ, GFRA1, PXN, IGFBP2, CPB1, LEFTY2, PILRA, GPKOW, FAM3C, ACVRL1, CALB2, IGSF8, SPINK1, COL18A1, CDNF, GRN, SPINT1, RELT, AMBP, EPS8L2, LTBR, F3, CD59, SEMA3F, TNFRSF21, ZCCHC8, MMP13, IL4R, TGFBR2, IL2RA, REG1A, CST5, CD4, BTN2A1, CA9, KLRB1, NGFR, CD93, CDH3, FLRT2, MSR1, PRELP, GIGYF2, TNFRSF19, CD300E, ABCA2, NECTIN2, NOMO1, IGFBP4, CST6, SORCS2, SLAMF7, CPA2, CKAP4, CD27, KLK11, GGT5, RGMB, NEK7, HYOU1, TNFRSF8, IGFBP1, IL10RB, TNFRSF1B, CD55, DLL1, TNFRSF6B, HSPG2, CLC, FCER2, EPHB6, CD99L2, VASN, IGFBP6, CLEC5A, GPR37, CD14, TF, ASGR1, FABP4, VWA1, AGRP, EFNA1, CXADR, AGRN, SMOC1, SFRP1, DCN, TNFRSF12A, NECTIN4, STC1, EPHB4, IL1R1, TNFRSF11A, TNF, FOLR1, ADGRE2, CD302, FGFR2, RNASET2, IL16, SPP1, CLIC5, MATN2, KLK6, SCARB2, GDF15, EPHA2, GUCA2A, SPINK4, CD79B, NBL1, AMY2B, HAVCR2, OGN, STAM, KRT19, MUC13, NPPC, GOLM2, THBD, COLEC12, CHGB, CLEC10A, PDIA3, ADAM22, NFASC, RTBDN, SEZ6L, CLEC1A, FSTL3, CD300C, CCN3, VSIG4, CLEC7A, CHCHD6, SATB1, PIK3IP1, DTX3, BSG, MERTK, SNCG, TAFA5, PTGDS, PRSS2, CD74, CX3CL1, MMP7, THY1, CD207, KIRREL2, JAM2, LTBP2, PTK7, IL18BP, BAMBI, CCDC80, ENDOU, CSF1, APBB1IP, WFDC12, TNFRSF4, LY6D, ZBP1, MYOC, SCARA5, ULBP2, CRIM1, NCR1, EFNA4, CD160, CD300LF, CEP112, DRAXIN, KLK8, PODXL2, LRP11, PGF, CFC1, CD38
Column: 12933_2025_3049_MOESM2_ESM.xlsx-ST9-Unnamed_3

Genes (191): CHI3L1, FGF5, PTPRM, OGN, ANGPTL4, CCL15, EFNA4, BCAN, IGFBP7, ICOSLG, PGLYRP1, TFPI2, LGALS9, CSF1, CD302, AGRN, TFRC, REN, MSTN, LAIR1, FABP4, TNFRSF13B, CDCP1, SPON2, SPINK1, NPPB, TNNI3, HSPG2, STC1, MSR1, GFRA1, RBP5, FSTL3, VSIG4, LGALS4, SPINT2, LILRB4, SIT1, HAVCR1, GSN, OSM, EFEMP1, GHRHR, LCN2, CSTB, ANG, NME3, ACVRL1, AGR2, SMOC1, S100A12, GALNT3, CD99, SCT, THBS2, MMP12, POLR2F, HSPB6, F10, RSPO1, CD59, LEP, ANGPT2, ITIH3, CD300E, FST, ANGPTL1, MMP7, FAM3C, MMP9, OCLN, VCAM1, PAG1, HGF, REG1B, GPR37, SORCS2, LTBP3, IGFBP2, CCL14, RARRES2, TNC, ULBP2, CXCL16, CCDC80, SCARB2, FURIN, CLMP, SDC1, TNFRSF11A, NEFL, ENAH, RELT, CXCL17, TNFRSF9, DLL1, CTHRC1, MFAP5, PIGR, CD14, LY96, EDA2R, VWA1, CCL7, DTX3, CKAP4, CD74, ADA2, FABP1, ACTA2, CD40, AREG, CXCL9, RSPO3, SFRP1, CD79B, IGFBP4, TXNDC15, COL6A3, PLAUR, RBP2, REG3A, NBL1, ATXN2, GDF15, LBP, BAMBI, LRRC37A2, PGF, MDK, TNFRSF14, CD4, CNGB3, EFNA1, COL18A1, CD27, MZB1, TNFRSF4, WFDC2, BTC, REG1A, SEMA3F, NPDC1, CLEC4D, TNFRSF1B, TFF2, MMP3, NOS3, CCN3, FGL1, DPP7, FABP2, TNFRSF12A, ICAM1, TAFA5, NECTIN2, TNFRSF1A, TNF, SLITRK1, SERPINA4, PIK3IP1, CD99L2, STC2, ANGPTL3, CST3, PTPRK, SPP1, HAVCR2, COLEC12, IL6, TIMP1, DSC2, CLEC6A, PLA2G2A, VEGFA, LTBP2, IL1RN, KLK4, TNFRSF10B, CCL21, SMOC2, DPY30, CEACAM8, PTN, ADM, OSMR, CDH2, TGFA, ST6GAL1, CHRDL1, TFF3
Column: 12933_2025_3049_MOESM2_ESM.xlsx-ST9-Unnamed_6

Genes (23): WFDC2, CPA1, POLR2F, CPB1, PIGR, ANG, WNT9A, CXCL17, PNLIP, CHRDL1, PLAUR, TINAGL1, NEFL, TNC, CEACAM6, CKB, IGFBP2, TNFRSF10B, IGFBP1, NPPB, CCL14, NDUFS6, HMOX2
Column: 12933_2025_3049_MOESM2_ESM.xlsx-ST9-Unnamed_9

Genes (681): IL6, F2R, CCL15, TFRC, AMY2A, CEACAM5, IGSF3, PRSS8, BSG, LGALS9, PSPN, ACTA2, PLA2G15, ZBTB17, NCS1, FSTL3, STC1, SDC1, ADAM12, ADGRG1, DTX3, CD40, APEX1, PALM2AKAP2, MMP12, TNF, INHBB, MZB1, NOTCH3, FGF21, FUS, ICAM3, PLAUR, TIMP2, FAM3B, ICOSLG, NUDT5, CD248, GPR37, EDN1, EDAR, CNDP1, FGFR2, TNFRSF14, SHISA5, IMMT, BNIP3L, TNFRSF6B, WARS1, NID1, AGRP, VEGFD, HSDL2, CEACAM1, FES, CDH2, CD274, BAMBI, CALCA, LAMA4, CLEC6A, CKB, NCAN, CX3CL1, SBSN, IGFBP4, ITGA5, EFEMP1, KDR, DRAXIN, SPINK4, LGALS3, CRTAM, LGALS4, NPPB, ULBP2, PRTN3, IL19, GOLM2, PON1, HEPH, GALNT5, TST, TNFRSF17, TXNDC15, DNAJC9, DKK3, CXCL17, MATN2, GDNF, SCARF2, SETMAR, NPL, CD74, FGL1, LY6D, FLRT2, C9, SEMA4C, CHGA, CLEC14A, ADIPOQ, BRK1, IGFBP1, CD276, ENG, TTR, ITIH3, CD160, S100A12, FST, NECTIN2, IGF1R, CXCL13, POLR2F, LY9, PCDH1, GGT5, ATOX1, EGFL7, GM2A, FOLR2, TNFRSF11B, KIT, TMSB10, BMP10, COLEC12, SLC1A4, CHI3L1, NAAA, DNER, GIPC2, TNNI3, CKAP4, PDCD1, BCAM, CD99, CXADR, CDC26, FCRLB, CALCB, PDGFRA, FKBP4, AOC3, TGFA, MPO, TMEM25, WFDC12, MYL4, GLRX5, ANGPTL1, IL1RN, TNFRSF4, AREG, DCTPP1, SCARF1, CEACAM8, AHCY, HNRNPUL1, PGD, TNFRSF10B, B2M, CHRDL1, XG, ITGAM, CD14, TYRP1, PLA2G10, SEZ6L, CCN5, EIF4EBP1, CA12, DHRS4L2, FGF23, SIGLEC10, CCL16, DKK4, LAIR1, JUN, CFHR5, PIGR, MCFD2, ALCAM, LAMP3, CLSTN3, CD48, DPT, LMNB2, ANXA2, ADGRD1, GSN, CLEC4D, IGF2R, EPHB4, LIFR, CCDC50, NOS3, CD79B, TNFRSF8, BAG3, TIMP1, ANXA5, BAIAP2, CCL24, PILRA, RELT, DDR1, C7, EXTL1, COL5A1, REN, TMEM132A, TFPI2, PLA2G2A, CXCL9, FOLR1, ANGPTL4, ORM1, SLAMF1, LONP1, OGFR, FABP3, RNASE6, NEFL, TAFA5, CRIP2, HMOX2, B4GAT1, RARRES2, CFP, HGF, CSF1, XPNPEP2, NUCB2, SFRP1, SLITRK1, MFAP5, TFF1, TBC1D17, SORCS2, SLAMF8, LGALS1, EFNA1, GAS6, LCN2, LBP, SPINT2, GAST, BCL2L11, NRCAM, ENTPD6, OLR1, OXCT1, CDSN, HNMT, YAP1, SIGLEC8, XCL1, EZR, CD164, DCN, NCR3LG1, MSLN, SIGLEC7, REG1B, FGFBP3, BPIFA2, PTN, ST6GAL1, TGFBR3, ENPP6, QPCT, FABP5, VSTM1, DTNB, RBP7, RRM2, EPO, BST2, EGLN1, ICAM5, RET, LMOD1, CWC15, SFTPD, ST3GAL1, SERPINA11, TNFRSF10A, THY1, LTA4H, BCAN, MECR, JAM2, LMNB1, SIGLEC1, IL15, VSIG4, PRG2, TGFBR2, AMIGO2, COL24A1, SEL1L, VEGFA, PTPRN2, RNASE1, OCLN, ENPP2, TNFRSF13B, RFC4, MDK, RNASET2, CD59, TNC, EPHA2, NOS1, CTSO, SF3B4, LILRB4, GHR, NELL1, CRIM1, SCRG1, SWAP70, FAS, COL4A1, GSR, IFI30, SIRPB1, BTN3A2, DSC2, SPINK1, TCOF1, PLIN1, LY96, KLRD1, CHIT1, TNFRSF19, ANG, APOM, UMOD, TCN2, TNFRSF1B, RSPO3, LEP, PPP3R1, CD300LG, FLT3LG, CLEC11A, CST5, CTSS, FAM3C, MMP7, PTGDS, GGT1, CSTB, DLL1, CST7, CD80, ROBO2, SEPTIN8, CCL21, LTBR, SEMA7A, TIMD4, PGF, PSAP, SFTPA2, KRT19, S100P, TNFRSF11A, F10, MCAM, PFDN4, CCL25, PADI2, KLK11, SERPINA3, CFD, FLT1, VCAN, LBR, CD300A, DLK1, NECTIN4, CDH6, EFHD1, PRTG, HSPB6, MAMDC2, CLEC3B, IL15RA, IGFBP3, TNFRSF21, MMP3, IL1R1, ZHX2, SCG2, MTUS1, IL4R, BTN2A1, PLXDC2, RBFOX3, ITGBL1, GLYR1, IFNGR1, RSPO1, FDX2, CAPG, SMOC1, CD72, IL33R, ECHS1, PREB, DBI, IGFBP2, PCDH17, CPQ, PHOSPHO1, IGFBP7, FURIN, SLC39A14, CSNK2A1, CD302, EFNA4, EDIL3, TNFRSF10C, LTBP3, TXNDC5, GRPEL1, PAK4, CCL22, PRSS2, ERMAP, PAGR1, CD300E, FABP1, TGFB1, BTC, IL17C, FCER2, PDCD5, SPINT1, SLC39A5, ADA2, OSM, COL18A1, SEMA3F, GBP4, NPDC1, LILRA5, VWA1, LEO1, LAG3, C1QTNF5, WFDC2, ADAM8, COL6A3, CSPG4, CD1C, HSPG2, CNTN5, GUCA2A, SLAMF7, F7, MATN3, CXCL12, TNFRSF1A, CXCL16, NDUFA5, CCDC80, CTSV, TNFRSF9, OSCAR, ING1, MILR1, CD300LF, ICAM1, EDA2R, FBLN2, FOSB, PLXNB2, MMP8, PIK3IP1, LRP11, IL12B, ESAM, TNFSF14, CILP, FKBP7, CLMP, USP28, TFF2, NPC2, SRPX, BMPER, LCAT, TRIAP1, VWC2, NRP1, IL18, VCAM1, KLK4, CD99L2, IGSF8, SCARA5, NDRG1, SPON1, GPNMB, SERPINA4, THBS2, PI3, IL18BP, PLAU, CCL4, LRIG3, SPP1, PROS1, PTX3, HEPACAM2, IL10RB, CXCL8, BCHE, LDLR, CXCL10, MMP9, CD300C, SCARB2, NT5C1A, IL6ST, PRELP, RBP2, CTSB, AMBP, LRRN1, TINAGL1, IGFBPL1, IL17D, TIMP4, LRRC25, CD27, MAD1L1, CALB2, CGREF1, TFF3, CST3, AMY2B, CRLF1, TNFRSF12A, MSR1, NRP2, GFRA1, TNFSF13, ASGR1, B4GALT1, ICAM2, GDF15, CNTN3, GCNT1, WNT9A, CDCP1, PRKAB1, PTK7, COX5B, ATRAID, FABP4, ADAMTS15, PILRB, ITGAV, CLEC5A, MFAP4, SNED1, TREM2, ANGPTL3, NBL1, ADGRG2, LRIG1, CD83, NPTX1, CD93, PTPRK, EGFR, SNRPB2, PGLYRP1, NFASC, CCL23, SNCG, ADAMTS4, NFU1, KLK8, SIAE, ADGRB3, DPY30, GATD3, CDH3, CD4, VAMP5, KLK10, TNFSF13B, MST1, SELPLG, ADM, FGF5, LRTM2, SMOC2, ADAMTS16, CLSTN2, RETN, HAVCR2, IL2RA, APBB1IP, APOC1, SPON2, RNASE4, FCN1, FABP2, CDH5, GPKOW, GALNT10, SORT1, CRELD2, ADAMTSL2, S100A11, SERPINA5, ESM1, PROC, CTHRC1, PVR, CA6, FSTL1, PRL, CCN4, FGF2, LRG1, HRC, CCN3, EPHB6, ARNT, IL18R1, REG4, AGRN, PHLDB1, CCL14, CCL3, STC2, ENAH, RALY, TALDO1, REG3A, HAVCR1, PSG1, RBP5, ELN, MSTN, CEACAM6, ENPP5, ADAM9, LTBP2, EGFLAM, HPSE, DDAH1, MMP13, OSMR, ANGPT2, VNN2, ITGA11, ACVRL1, OGN, CCL7, MANSC1, REG1A, ACE2, HYOU1, C1QA, CTSL, LGMN, CLEC1A, CHCHD10, ILKAP, LAYN, SDC4, GRN
Column: 12933_2025_3049_MOESM2_ESM.xlsx-ST9-Unnamed_12

Genes (74): NBL1, TNFRSF11A, CCL15, TNFRSF10B, CD302, CD99L2, SMOC1, TNFRSF4, SPINT2, CD27, OGN, SEMA3F, CD74, AGRN, HAVCR2, RBP2, CD99, NECTIN2, PGF, COLEC12, MMP7, TNFRSF13B, VSIG4, STC1, TNFRSF1A, TAFA5, EFNA1, IGFBP2, TNFRSF12A, ULBP2, SPP1, GPR37, GFRA1, LTBP3, SORCS2, CLMP, TNFRSF1B, VWA1, CD79B, CD59, CCDC80, NPDC1, TNFRSF14, SFRP1, FSTL3, COL18A1, EFNA4, CD4, FABP4, ACVRL1, CD14, HSPG2, DLL1, CCN3, FAM3C, POLR2F, PIK3IP1, SPINK1, CKAP4, SCARB2, DTX3, CSF1, TNF, MSR1, CD300E, RELT, TNFRSF9, COL6A3, LTBP2, BAMBI, GDF15, IGFBP4, HAVCR1, REG1A
Column: 12933_2025_3049_MOESM2_ESM.xlsx-ST10-Supplementary_Table_S10_Proteins_shared_across_all_non-stroke_outcomes

Genes (195): BAMBI, NBL1, CFC1, FGFR2, SERPINB8, GPKOW, IGFBP4, IFNGR1, NOMO1, CLEC1A, VSIG4, CLEC5A, PRELP, SPINT1, CDSN, RTBDN, LTBP2, TFF1, MANSC1, VWC2, RGMB, RNASET2, SNCG, CD27, EPHB4, CST5, CD55, CALB2, CCN3, CST6, TNFRSF14, SEZ6L, CTSZ, CDNF, POLR2F, KLRB1, CX3CL1, IGFBP2, FABP4, NPDC1, HAVCR1, CD14, CSF1, CLMP, TAFA5, SPINK1, MSR1, SORCS2, EPHB6, GRN, APBB1IP, LRP11, ACVRL1, NFASC, SPINK4, IGFBP6, TNFRSF6B, CD300LF, TNFRSF10A, CHCHD6, DRAXIN, TNFRSF13B, GUCA2A, ABCA2, SPON1, EFNA4, PTK7, SPINT2, RELT, NECTIN2, NPPC, CRIM1, DKK4, IL2RA, SEMA3F, NUCB2, ADAM22, CLEC10A, TNFRSF9, THY1, PDIA3, SCARB2, TNF, PTGDS, DTX3, SFRP1, EFNA1, PTPRN2, CCL15, CD59, MUC13, STC1, CLEC7A, CD302, IL6ST, IL18BP, WFDC12, CD300E, AGRN, EPS8L2, CLEC14A, CD46, CD99, SCARA5, LTBP3, FOLR1, TNFRSF11A, LAYN, CD79B, TNFRSF12A, CD300C, IGSF8, JAM2, ASGR1, PRSS8, F3, RBP2, PODXL2, SLAMF7, FLRT2, ADAM8, KLK6, ULBP2, KLK8, DLL1, BTN2A1, FAM3C, IL4R, OGN, KRT19, THBD, CD4, CDH3, CA9, MATN2, GGT5, PGF, HSPG2, IL1R1, EPHA2, CD207, SPP1, TNFRSF19, CLC, COL6A3, COL18A1, MERTK, NECTIN4, BSG, TNFRSF8, LY6D, ADAMTS15, HIP1R, VASN, FSTL3, AMBP, CCDC80, GDF15, IGFBP1, PILRA, TNFRSF10B, MMP7, TNFRSF1B, SPINK5, REG1A, TGFBR2, NCR1, HAVCR2, HYOU1, GFRA1, CKAP4, VWA1, DCN, LTBR, ESAM, CD38, CXADR, IL16, EPHA1, CD160, GPR37, TNFRSF1A, CD74, CD99L2, PIK3IP1, CHGB, COLEC12, TNFRSF21, GOLM2, KLK11, FCER2, SMOC1, IL10RB, TNFRSF4, CD93
Column: 12933_2025_3049_MOESM2_ESM.xlsx-ST11-Supplementary_Table_S11_Proteins_associated_with_both_chronic_kidney_disease_and_end_stage_kidney_disease

Genes (13): PLAUR, ANG, POLR2F, PIGR, CHRDL1, IGFBP2, CXCL17, NPPB, TNC, TNFRSF10B, CCL14, NEFL, WFDC2
Column: 12933_2025_3049_MOESM2_ESM.xlsx-ST12-Supplementary_Table_S12_Proteins_associated_with_coronary_heart_disease_stroke_and_heart_failure

Genes (303): ERBB4, CA4, POF1B, CTSD, CFB, GHRL, MED21, VWF, CCL18, APOA2, SMPD1, KRT8, PPP1R14D, KLF4, IL12RB1, CCL20, PAPPA, ACP5, LILRB5, ROBO4, IL32, HJV, RNASE10, POMC, QSOX1, CRISP2, SELENOP, FCAR, ISM1, CXCL14, CD163, PAM, DCBLD2, PKD1, CCL8, FGA, SIGLEC5, LILRA2, TNFSF8, VMO1, KIR2DL3, IL5RA, RNASE3, FCRL5, SPINK2, HEG1, LIF, PKD2, LYVE1, TPK1, HSPA2, NT5E, IDI2, FASLG, CD5L, SPOCK1, ROBO1, CD70, INSR, FCAMR, BCAT1, SUSD5, GFAP, IFNLR1, KLK13, LILRB1, SFRP4, SERPINE1, HPGDS, CHRDL2, SCGN, ADGRF5, SORBS1, CNTN1, SOD2, TREML2, ZNRD2, PRSS22, CCL5, B3GNT7, CD7, CRHBP, SFTPA1, CSF2RA, CFH, TCTN3, ART3, WFIKKN1, MARCO, VEGFB, TSHB, GLA, MB, WASL, C1RL, ABO, MEP1B, INSL5, COL15A1, DOCK9, SLITRK6, NHLRC3, CD8A, GKN1, OMG, TRIM21, MRC1, KRT18, PON3, FRZB, RIDA, FAM20A, GALNT2, CBLIF, CSF1R, SPARCL1, SULT2A1, CYB5R2, CSF3R, SCN4B, LACRT, ADGRE5, ANGPTL7, CCL27, TPP1, KLK14, PPL, LPCAT2, ACAA1, TPSAB1, CLGN, AGER, SUSD4, IFNL1, PRSS27, MMP10, SYT1, ADAM23, VIT, CD200, KRT5, LAIR2, S100A13, KAZALD1, COL9A1, VSTM2B, BMP6, CD5, ACTN4, PTPRS, BPIFB2, CPVL, ALDH3A1, IL10, SOX9, NEB, CCL17, ADAMTS13, ANGPTL2, IL2RB, SERPINA1, ENTR1, DNM3, SNAP25, FCRL2, NMI, KCTD5, AHNAK2, COCH, SCGB3A1, SOST, EPHA4, MLN, CANT1, PRRT3, PRND, KIAA0319, NID2, PALM, ERBB3, TPSD1, LAMB1, ANXA10, SELE, GUCY2C, VSIG2, SERPINF1, PDGFC, RTN4R, GCHFR, TIMP3, S100A4, CR2, IL22, ROR1, BTD, NPHS1, RNF149, GPRC5C, IL33, ECI2, PDCD1LG2, SCPEP1, PGA4, PZP, MFGE8, ADAMTS8, CD28, SPINK6, PENK, BCL2, PLB1, DSG2, CR1, CDH1, APOA4, GFRA2, MSMB, AIF1L, CXCL6, GBP2, CALB1, PAEP, FCRL6, FGR, PTP4A3, SLITRK2, CRELD1, DPP4, ARHGEF5, CA5A, SLAMF6, PTPRR, PTH1R, SEZ6L2, ENPP7, COL9A2, ADGRE1, LETM1, CBX2, NTRK3, FCGR2A, TG, LCN15, MIA, ITGA2, PDGFA, LILRA6, UBE2L6, RGS8, FAP, JAM3, NOTCH1, PRAP1, GZMB, FNDC1, SIRPA, CELSR2, MAPK9, SPTLC1, CDH4, SELP, TGOLN2, CYTL1, TOMM20, CD36, SCRIB, ASGR2, CLEC4G, SIGLEC6, LGALS3BP, PLIN3, PTPRF, CXCL11, NEO1, EFCAB14, HYAL1, SLURP1, CPM, CPXM2, LILRB2, AKR1B10, CFI, CTSC, CCL11, HS6ST2, AXL, PSAPL1, BAX, PRG3, PDZK1, ALPP, SUSD2, FDX1, MYL11, LUZP2, RGMA, C1QBP, RLN2, MOG, AHNAK, KLRK1, GPC1
Column: 12933_2025_3049_MOESM2_ESM.xlsx-ST13-Supplementary_Table_S13_Disease-specific_proteins_associated_with_each_disease

Genes (20): NEK7, PXN, STAM, CEP112, LEFTY2, ZBP1, ENDOU, CLIC5, CCDC134, ADGRE2, CA14, KIRREL2, MYOC, TF, SATB1, GIGYF2, CPA2, NGFR, RAB44, ZCCHC8
Column: 12933_2025_3049_MOESM2_ESM.xlsx-ST13-Unnamed_4

Genes (10): GHRHR, GALNT3, CNGB3, NME3, LRRC37A2, SIT1, DPP7, SCT, PTPRM, ATXN2
Column: 12933_2025_3049_MOESM2_ESM.xlsx-ST13-Unnamed_8

Genes (133): KIT, PLA2G10, PLAU, PADI2, LCAT, RET, EIF4EBP1, CDC26, FDX2, FKBP7, FKBP4, MCFD2, BMP10, ENG, CNTN3, CFHR5, FLT1, DNAJC9, SF3B4, EDAR, PRTG, CD248, ESM1, ADGRG2, BNIP3L, ING1, AMIGO2, GALNT5, RALY, OGFR, TALDO1, LRIG3, CPQ, ATOX1, TMEM132A, DLK1, TST, B4GAT1, PLXDC2, FUS, CDH5, PGD, EXTL1, PRL, NCAN, CCL24, CEACAM1, GHR, GBP4, NPTX1, APEX1, CHIT1, CWC15, ARNT, PRKAB1, F7, ANXA2, WARS1, CNDP1, PFDN4, TBC1D17, PDCD5, ST3GAL1, CFP, FES, ITGAM, ERMAP, MECR, NRCAM, S100A11, GATD3, AMY2A, TCOF1, F2R, CCDC50, FLT3LG, ILKAP, CSNK2A1, C1QTNF5, NAAA, RFC4, MCAM, SNED1, EGFLAM, FCN1, CCL4, SERPINA5, CD1C, SDC4, MST1, LEO1, PROS1, GLYR1, BCHE, XPNPEP2, SLC39A14, NDUFA5, EZR, TMEM25, BPIFA2, NFU1, KDR, GGT1, HNRNPUL1, HEPACAM2, CLEC11A, CLEC3B, NDRG1, ADIPOQ, AOC3, FOSB, GLRX5, MYL4, COX5B, NUDT5, VSTM1, PAK4, MTUS1, SLC1A4, CXCL8, SORT1, PAGR1, SELPLG, SFTPD, LDLR, TIMP2, LRTM2, TRIAP1, SERPINA11, DHRS4L2, PCDH1, AHCY, FGF2
Column: 12933_2025_3049_MOESM2_ESM.xlsx-ST13-Unnamed_16

Genes (33): DPP4, WFDC2, ENPP6, PIK3IP1, FSTL3, COL18A1, FASLG, IL2RB, KLK4, HAVCR2, ITGAV, PLAUR, TFF3, CHI3L1, TGFA, SCARB2, VSIG4, ACVRL1, TSHB, FAP, VEGFA, ERBB3, EGFR, COL6A3, WNT9A, HAVCR1, TNFRSF12A, VSIG2, GDF15, CD27, TNFRSF10B, OGN, NELL1
Column: 12933_2025_3049_MOESM2_ESM.xlsx-ST15-Supplementary_Table_S15_Predictive_proteins_selected_by_the_least_absolute_shrinkage_and_selection_operator_penalty_models

Genes (9): JAM2, CD160, CA9, MMP7, EFNA1, SCARB2, HAVCR1, MMP13, MYOC
Column: 12933_2025_3049_MOESM2_ESM.xlsx-ST15-Unnamed_2

Genes (27): PTPRM, GHRHR, PLAUR, FABP2, PTPRK, AGR2, ENAH, NPPB, ANGPT2, BCAN, HAVCR1, SIT1, VWA1, GDF15, CLEC4D, TGFA, CCN3, SCT, LRRC37A2, REN, ICOSLG, ATXN2, LY96, GALNT3, SFRP1, LBP, SLITRK1
Column: 12933_2025_3049_MOESM2_ESM.xlsx-ST15-Unnamed_4

Genes (10): TINAGL1, WFDC2, ANG, PNLIP, NPPB, TNC, CPB1, HMOX2, PIGR, IGFBP1
Column: 12933_2025_3049_MOESM2_ESM.xlsx-ST15-Unnamed_6

Genes (18): SEMA7A, TTR, TIMP4, CLSTN2, LRG1, PLAUR, NCAN, EFNA4, GDF15, GSN, SEPTIN8, IL2RA, LTBP2, CRTAM, LRTM2, REN, ANGPT2, IGFBP4
Column: 12933_2025_3049_MOESM2_ESM.xlsx-ST15-Unnamed_8

Paper: PMC12903537
